Paper: PMC9493330
Source: Rummagene, which extracts columns of genes from supplementary tables. Genes are given as human symbols even where the study used another organism, and not in the table's order.

Column: Table1.XLSX-Sheet1-Gene
Caption: Click here for additional data file
Genes (26): ALKBH5, CBLL1, ELAVL1, FMR1, FTO, HNRNPA2B1, HNRNPC, IGF2BP1, IGFBP1, IGFBP2, IGFBP3, LRPPRC, METTL14, METTL16, METTL3, RBM15, RBM15B, RBMX, VIRMA, WTAP, YTHDC1, YTHDC2, YTHDF1, YTHDF2, YTHDF3, ZC3H13
